Gene lists read by software from the paper's tables and supplementary files (Rummagene). Names were converted to human gene symbols, whatever the organism studied; row order is not kept.

Genes (25): MYOZ2, RRAD, CSRP3, MYL2, CRIP2, NRAP, ASB2, TNNC1, XIRP1, MYL3, ACO2, ECSIT, TTN, TNNI3, MB, MYL7, ACTC1, MYH7, MYH6, HHATL, HSPB7, PNPLA2, PLN, TNNT2, SLC25A4
Column: 1471-2164-8-265.nxml--Gene_name
Caption: expression data in addition to the bovine data (group c, human cardiac filter; Table **3**)  Human genes in group cTNNC1MYH7CSRP3MYL7MYH6MYL3MYL2TNNI3MBTNNT2ACTCHSPB7NRAPGUP1RRADCMYA1SLC25A4CRIP2SITPECASB2ACO2TTNMYOZ2PLNPNPLA2

Paper: PMC1978505
